Gene lists read by software from the paper's tables and supplementary files (Rummagene). Names were converted to human gene symbols, whatever the organism studied; row order is not kept.

Genes (8): PRC1, ZC3H10, CAP2, CRYBG3, TMEM14C, CXCL8, VGLL4, OSGIN2
Column: supp_gks404_Supplementary_Material_resubmission.doc-6-Gene_Name
Caption: Supplementary Data

Genes (9): CRYBG3, TMEM14C, CAP2, PRC1, GAPDH, VGLL4, OSGIN2, ZC3H10, CXCL8
Column: supp_gks404_Supplementary_Material_resubmission.doc-7-Gene_Name
Caption: Supplementary Data

Paper: PMC3424557
